Paper: PMC5368911
Source: Rummagene, which extracts columns of genes from supplementary tables. Genes are given as human symbols even where the study used another organism, and not in the table's order.

Column: 13073_2017_Article_418.nxml--Affected_gene
Caption: Next, we extracted the variants correlated to the respective top variant at each locus (R**2**)  Coding variants in novel AMD-associated lociCD46/CR1LPRSS56STAG1ADAM19NT5C2SERPINH1SBNO1SIX6RIN3CSKGSDMB
Genes (18): SLC35G2, GSDMB, CYP1A2, STAG1, IKZF3, ADAM19, PRSS56, SIX6, PITPNM2, CNNM2, C14orf39, ULK3, MPHOSPH9, SBNO1, ZPBP2, SERPINH1, CR1L, RIN3
